Paper: PMC12513837
Gene lists read by software from the paper's tables and supplementary files (Rummagene). Names were converted to human gene symbols, whatever the organism studied; row order is not kept.

Column: 41588_2025_2336_MOESM4_ESM.xlsx-Supplementary_Table_1-Supplementary_Table_1_List_of_AR-only_and_p300_AR-shared_enhancer_regulated_genes
Genes (1135): AACS AAR2 ABCB8 ABCF2 ABHD12 ABHD2 ABITRAM ABLIM3 ABR ABRAXAS1 ABTB2 ACACA ACACB ACAD8 ACAP3 ACBD3 ACER3 ACHE ACKR2 ACO2 ACOT7 ACP3 ACSL3 ACSS1 ACSS2 ACTN1 ACTN4 ACTR2 ACTR5 ACVR1B ADAP2 ADARB1 ADIPOR2 AFF4 AFMID AGAP3 AGRN AHCYL2 AHNAK AK3 AKAP8L AKT2 ALDH1A3 ALDH3A2 ALDH9A1 ALOXE3 ANAPC16 ANG ANKRA2 ANKRD10 ANKRD13A ANKRD29 ANKRD34A ANTXR1 ANTXRL AP2S1 AP3S2 AP4S1 AP5B1 APBB2 APEH APLP2 AQP11 AR ARF5 ARFGEF2 ARHGAP22 ARHGAP26 ARHGAP32 ARHGAP35 ARHGEF4 ARHGEF7 ARL15 ARNT ARSD ARSG ARSK ASAP3 ASGR1 ASRGL1 ATF7 ATG2A ATL2 ATP1B3 ATP5MC2 ATP5PD ATP6V0A2 ATP6V1G1 ATP8A2 ATP8B2 ATRN AUNIP AZIN2 B3GALT6 B3GAT1 B9D1 BAHCC1 BAIAP2 BANF1 BBX BCAT2 BCL2L1 BCL2L13 BCL3 BCL6 BCOR BCORL1 BCR BHLHE23 BICRA BLTP2 BMF BMPR1A BPGM BRAF BRD3OS BRD4 BRD9 BRMS1 BUB1B BUD23 C17orf58 C19orf73 C1orf159 C1orf74 C6orf89 C7orf25 C8orf33 CA11 CAB39L CACNA2D2 CADM1 CAPN2 CAPNS1 CARMIL1 CARS2 CAST CASZ1 CATSPERH CATSPERZ CBFA2T2 CBR1 CBX2 CBX3 CBX4 CBX6 CC2D2A CCDC159 CCDC174 CCDC57 CCDC85B CCDC85C CCDC88B CCL17 CCM2 CCNB1IP1 CCND1 CCND3 CCNE2 CCNG2 CCNP CD47 CD9 CDC23 CDC42EP2 CDC42EP4 CDC45 CDC50A CDCA4 CDCA5 CDH26 CDHR2 CDK12 CDK13 CDON CDR2L CDV3 CEBPD CEBPG CECR2 CEMIP CEMIP2 CENPT CENPX CEP68 CEP70 CERCAM CFAP20 CFAP276 CFL1 CHCT1 CHD2 CHD6 CHGB CHKA CHPF2 CHRAC1 CHRNA2 CHST8 CHSY1 CIB1 CKS1B CLCN3 CLCN6 CLDN4 CLIC4 CLK3 CLPTM1L CLSTN1 CMTM8 CNIH2 CNST CNTFR CNTRL COBL COG3 COL18A1 COL4A2 COPRS COQ4 COQ9 CORO1C COX6A1 COX6C COX8A CPEB2 CPEB4 CREB3L4 CREG1 CRKL CRTC2 CRYL1 CSNK1A1 CSNK1D CSRNP1 CTDSP1 CTNNAL1 CTTNBP2NL CUEDC2 CXADR CYB5R3 CYGB CYP24A1 CYRIB CYSTM1 DAAM1 DAB2IP DBP DCAF7 DCDC2 DCP1B DCXR DDIAS DDIT4 DDX54 DEFB132 DEGS2 DENND4B DEPTOR DESI2 DGKA DGLUCY DHCR7 DHH DHRS13 DHRS3 DHX37 DIDO1 DLG4 DLX3 DMGDH DNAH5 DNAJC1 DNAJC18 DNAJC25 DNAJC5 DNMT3B DOP1B DPF2 DRAP1 DRC10 DSCAM DSN1 DTWD2 DUSP14 DUSP7 DVL1 DYNC2LI1 DYRK1A E2F3 ECE1 ECHDC1 ECPAS EDC3 EDEM2 EEF1G EEIG1 EFCAB14 EFCAB5 EGFR EGR1 EHD1 EIF1AD EIF4A2 EML2 EML6 EMSY ENAH ENTPD6 EPB41L4B EPB41L5 EPHA2 EPHB2 EPOR ERAL1 ERCC1 ERRFI1 ESRRA ETF1 ETHE1 FAAP100 FAIM FAM107B FAM110A FAM174B FAM222B FAM43A FAM47E FAM53C FAM89B FAM91A1 FASTK FASTKD4 FAU FBRSL1 FBXO2 FBXO24 FBXO44 FBXO46 FBXO6 FCGRT FGFR1 FGFR1OP2 FIBP FKBP3 FKBP5 FLAD1 FLNB FLRT1 FLT3LG FMC1-LUC7L2 FOSB FOXO3 FOXRED1 FRMD4A FRMD8 FRMPD1 FRS3 FSTL1 FSTL3 FUT1 GAA GADD45B GAL3ST3 GALNT9 GAS2L1 GATAD2B GATM GCLC GFPT2 GIGYF1 GIPR GIT2 GJA3 GLI2 GLI3 GLYCTK GM2A GNB2 GORASP1 GPATCH1 GPC1 GPCPD1 GPD1L GPR137 GPR162 GRAMD2B GRB7 GRHL2 GRIN2D GRM4 GRWD1 GSTK1 GTF2I GTPBP2 GTPBP3 GVQW3 H1-0 H1-2 H1-4 H2AC15 H2AC7 H2AC8 H2BC5 H3-3A H3C10 HBEGF HDAC1 HDDC3 HECTD4 HERC3 HERC6 HES3 HES4 HES6 HES7 HEXD HEY1 HIVEP2 HJV HK2 HLA-DMB HMG20A HNF4G HNRNPA0 HNRNPF HNRNPK HOMER2 HOXB13 HOXC4 HOXC5 HOXC6 HOXC8 HSD17B11 HTD2 IDH2 IDH3A IFT52 IFT57 IGDCC3 IGDCC4 IGF1R IGFBP3 IGSF21 IGSF9B IL17RA ILF2 IMP3 ING1 ING2 INPPL1 INSIG1 INSIG2 INSYN2B IP6K3 IREB2 IRF2BP1 IRF2BP2 IRF2BPL ISG15 ISLR2 ITGB5 ITPKB ITPR2 ITPR3 IWS1 IZUMO1 IZUMO4 JADE2 JAG1 KANSL1 KAT5 KAT7 KAZALD1 KCNH2 KCNH6 KCNH8 KCNMB4 KCNN3 KCNQ1 KCTD2 KCTD21 KDM3B KDM4B KDM4C KIAA0232 KIF20A KIF20B KIF22 KIF5B KIZ KLC2 KLF10 KLF13 KLF15 KLF4 KLF6 KLF9 KLHDC2 KLHL23 KLHL25 KLHL8 KLK2 KMT2D KRABD3 KREMEN1 KSR1 LAMC1 LARGE2 LBX1 LCN12 LEMD2 LETM2 LHX3 LIMA1 LIMD1 LIN7B LIPG LLGL2 LMBR1 LMTK3 LNX1 LRBA LRP5 LRRC42 LRRC49 LRRC75A LRRFIP1 LSG1 LSM4 LSM7 LSR LTBP3 LTBP4 LTO1 LURAP1L LYNX1-SLURP2 LYRM7 MACO1 MACROD1 MAD2L2 MAFB MAML3 MAN2C1 MAP3K11 MAP3K14 MAP3K5 MAP4K2 MAPK8IP1 MARK2 MC3R MDH2 MECP2 MEGF6 MEN1 MERTK MEX3B MFAP3L MICAL3 MIEN1 MIMS2 MIPEP MKNK2 MKRN1 MLF2 MLXIP MLXIPL MMEL1 MMP28 MNX1 MORF4L1 MPHOSPH8 MPRIP MPZL1 MPZL2 MRFAP1 MRFAP1L1 MRGBP MRPL21 MRPL34 MRPL37 MRPL49 MRPL51 MRPL58 MRPS26 MRPS28 MRPS33 MTCH1 MTCL3 MTHFR MTNAP1 MYCL MYO18A MYO19 MYO1D MYO9B MYT1 NAA40 NACC1 NACC2 NAP1L1 NAPA NATD1 NAV1 NCOA3 NCOA5 NCOR2 NDFIP1 NDRG1 NDRG3 NDUFAF6 NDUFS6 NDUFS8 NECTIN2 NEDD4L NEDD9 NEK6 NET1 NEURL4 NFIA NFIL3 NFIX NFKBIE NHLH2 NIBAN2 NINJ1 NKAIN1 NKTR NOSIP NPPC NPRL2 NPTN NR4A1 NRARP NRN1L NRXN3 NSD3 NSG2 NSMF NT5C1A NTMT1 NTN4 NUB1 NUDT2 NUDT3 NUFIP2 NXPH3 NYAP1 OARD1 ODAD3 OLFM1 OSBPL10 OSBPL3 OTUB1 OTULINL OVOL1 OXNAD1 P3H3 P4HB PABPC1 PACS1 PACSIN1 PACSIN2 PAFAH2 PAG1 PAK1 PAK4 PALM2AKAP2 PANK4 PANX1 PARN PARS2 PBXIP1 PC PCBP3 PCDH1 PCDH12 PCF11 PCMTD1 PCMTD2 PCNX3 PDE4D PDE7A PDE8B PDIA4 PDIK1L PDK2 PDLIM5 PEPD PERM1 PEX10 PFDN1 PGBD4 PGS1 PHC2 PHF12 PHF19 PHLDB3 PHOSPHO1 PI4KA PIAS1 PIGS PIGT PIK3C2B PIK3CB PIM1 PIP5KL1 PKIA PKP1 PLCB3 PLEC PLEKHA8 PLEKHD1 PMVK PNKD PNKP PNMA1 PNP PNRC2 POC1A POFUT2 POLA2 POLE2 POLR1D POLRMT POMGNT1 PPFIA3 PPM1B PPM1N PPP1R13L PPP1R15B PPP1R3C PPP2R5B PPP3R1 PPP5C PRC1 PRDX5 PRICKLE4 PRKACB PRKCE PRMT2IP PROCA1 PRPF19 PRRC2B PRXL2B PSCA PSD PSKH1 PSMB9 PSMC4 PSMD9 PSME3IP1 PSPH PTH1R PTK2B PTMA PTPN1 PTPN9 PTPRJ PTRH2 PVR PXN PYGB PYM1 QPCTL QSOX2 RAB11A RAB11FIP1 RAB11FIP4 RAB1B RAB20 RAB8B RAC3 RACK1 RAF1 RALGAPA2 RAMAC RASIP1 RASSF1 RCE1 RCOR1 RCOR2 RELL1 RER1 RFESD RFFL RFLNB RFX2 RGS3 RGS9 RHEBL1 RHPN2 RMDN3 RNASEH2C RNF114 RNF126 RNF130 RNF135 RNF145 RNF19B RNF43 RNF44 RPL23A RPL30 RPN1 RPRML RPS10-NUDT3 RPS11 RPS6KA2 RPS6KA4 RRAS2 RRBP1 RTN3 RTN4RL2 RUNX1 RXRA RXRB S100A11 SAC3D1 SACK1D SAMD10 SAPCD2 SART1 SCAF11 SCAMP4 SCAMP5 SCAND3 SCGB2A1 SCHIP1 SCLY SCNN1G SCYL1 SDC1 SDF2 SDK2 SECTM1 SEL1L SEMA4B SENP3 SERGEF SETD4 SF1 SF3B2 SF3B5 SGK3 SGMS2 SHANK2 SIM2 SIN3A SIPA1L3 SIRAL1 SIRT2 SKA1 SKOR1 SLC16A3 SLC1A5 SLC25A25 SLC25A29 SLC25A45 SLC26A2 SLC27A4 SLC29A1 SLC29A2 SLC35B1 SLC35B4 SLC35C1 SLC35F2 SLC35F3 SLC36A1 SLC37A1 SLC38A10 SLC39A1 SLC39A6 SLC43A2 SLC46A1 SLC60A1 SLC6A6 SLCO4A1 SMAD6 SMAD7 SMAP2 SMARCA4 SMARCD3 SMCO4 SMG6 SMIM13 SMIM26 SMIM29 SMPD4 SMUG1 SNAI1 SNAI2 SNF8 SNRNP70 SNRPB2 SNX10 SNX15 SNX3 SOD2 SORT1 SPATA1 SPATA2 SPDEF SPECC1L SPINDOC SPINT2 SPOP SPSB1 SPTBN2 SPTBN4 SRC SRRM3 SRSF10 SS18L2 SSBP3 SSH2 ST20-MTHFS ST3GAL1 STAG1 STBD1 STIM2 STIP1 STMN1 STN1 STOML1 STPG1 STRBP STRN4 STT3B STX10 STX11 STX1A SUCO SULT2B1 SUPT4H1 SURF6 SUSD6 SV2B SYNGAP1 SYNGR2 SYNJ2 SYPL1 SYT7 SYVN1 TACC1 TAF15 TAPBPL TBC1D14 TBC1D16 TBC1D2B TBCB TBX1 TCHP TCTN2 TEFM TEP1 TES TEX22 TFEB THEM6 TICRR TIGD3 TIRAP TLCD1 TLE3 TLE4 TLL2 TLN1 TLN2 TLX1 TM2D2 TM7SF2 TMCC2 TMED10 TMEM102 TMEM115 TMEM120B TMEM121 TMEM135 TMEM151A TMEM234 TMEM242 TMEM245 TMEM250 TMEM38A TMEM45B TMEM63B TMEM8B TMEM91 TMPRSS2 TMTC2 TMUB1 TOB2 TOMM5 TOP1 TP53I13 TPD52 TPD52L1 TPD52L2 TRAF4 TRAK1 TRAPPC10 TRIM2 TRIM4 TRIM62 TRIM7 TRIM8 TRIO TRMT112 TRMT6 TRPM4 TRPM5 TRUB2 TSC22D4 TSEN54 TSLIG1 TSNAXIP1 TSPAN1 TTC12 TTC21A TTLL12 TTLL6 TTPAL TUBA1A TUBA1B TUBB4B TUT7 TXN TXNRD1 UAP1 UBAC1 UBC UBE2D2 UBE2F UBE2I UBE2J2 UBE2Q1 UFD1 UFSP1 UGCG UIMC1 UNC119 UQCC2 UQCC5 URM1 USE1 USP14 USP28 USP3 USP37 USP54 UTP6 UTRN VAMP1 VASP VAV2 VEGFA VIPR1 VPS13D VPS26C VPS37D VPS51 VSTM2L WASF1 WASHC3 WBP4 WDR18 WDR25 WDR5 WDR82 WHRN WNT11 WTAP XRCC3 YIF1A YOD1 YPEL1 YTHDC1 YTHDC2 YTHDF1 YWHAG YY1 ZBTB10 ZBTB16 ZBTB39 ZBTB6 ZBTB7B ZBTB8A ZCCHC10 ZFAT ZFHX3 ZFP36L1 ZFP41 ZFP62 ZFPL1 ZFTA ZKSCAN1 ZMPSTE24 ZMYND10 ZNF165 ZNF217 ZNF277 ZNF331 ZNF333 ZNF335 ZNF350 ZNF384 ZNF425 ZNF432 ZNF480 ZNF483 ZNF487 ZNF507 ZNF512B ZNF524 ZNF543 ZNF579 ZNF608 ZNF613 ZNF614 ZNF615 ZNF616 ZNF639 ZNF649 ZNF704 ZNF710 ZNF746 ZNF75A ZNF786 ZNF813 ZNF83 ZNF865 ZNHIT2 ZSCAN21 ZSCAN32

Column: 41588_2025_2336_MOESM4_ESM.xlsx-Supplementary_Table_1-Unnamed_1
Genes (640): AATF ABCA2 ABHD2 ABT1 ACACA ACAP3 ACBD4 ACKR2 ACOT7 ACSS2 ACTL6A ACTMAP ACVR1B ACY3 ADAMTS17 ADGRB2 ADISSP ADRB1 AFF4 AFG3L2 AHDC1 AHNAK AHSA1 AIP AKIRIN2 ALDH3B2 ALKBH8 ALOXE3 AMPD2 ANG ANKRD10 ANKRD13D ANKRD46 ANP32A AP1M2 AP2S1 AP3S2 APBB2 APIP APP AR ARHGAP32 ARHGAP35 ARHGAP40 ARHGAP45 ARHGEF26 ARL4A ARMC8 ARRDC3 ARSK ASMTL ASXL1 ATF7 ATF7IP ATP2A2 ATP2C1 ATP6V0E2 ATRIP ATXN7 B3GALT6 B4GALNT3 B4GALT5 B9D1 BAHCC1 BAX BBX BCAM BCAT2 BCL2L1 BCL2L2 BCL3 BCL9 BCOR BHLHE41 BLOC1S4 BMP7 BORCS6 BRMS1 BTN3A1 BTNL9 C1orf115 C2orf76 CA12 CACFD1 CACNB3 CAPN2 CAPRIN2 CARS2 CASC3 CAST CASTOR1 CCDC117 CCDC124 CCDC57 CCNB1IP1 CCT6B CD59 CD9 CDC42EP2 CDK13 CDK2AP2 CDKAL1 CDKN1C CEMIP CENPU CFAP184 CGN CGREF1 CHID1 CHKA CHLSN CHRAC1 CLCF1 CLPX CNIH2 CNOT4 CNTFR COBL COL16A1 COL9A3 COPS9 COQ8B CORO1C COX18 COXFA4L2 CPLANE2 CRAT CREB3L4 CREG1 CRK CRTC2 CRYBG2 CSNK1A1 CTC1 CTDSPL CTNS CYC1 CYP26B1 DAXX DCAF1 DCP1B DCTN3 DCTN6 DCXR DDIT4 DDX23 DENND4B DEPDC1B DEPTOR DKKL1 DLG5 DLX3 DNAH5 DOLPP1 DPP3 DPYSL2 DSCAML1 DYRK1B E2F3 E2F6 EEIG1 EFCAB14 EFCAB5 EFHC1 EGLN1 EGR1 ELMO2 EMP1 EMX1 ENTPD2 EPC2 EPHB6 EPN2 ERC1 ETV4 EVI5 EXOSC2 FABP5 FAM107B FAM228B FAM53B FAM91A1 FBL FBXO42 FBXO7 FBXW11 FBXW5 FCGRT FEN1 FGFR1 FIBCD1 FIBP FKBP11 FKBP3 FKBP5 FLAD1 FOSL2 FOXD2 FOXO3 FRMD8 FRS2 FTL FYN G3BP2 GATAD2B GCGR GCH1 GFY GGCT GGT7 GIPC1 GLI1 GLI2 GLIPR2 GNB4 GPAA1 GPATCH11 GPRC5C GREB1 GRIN2D GRINA GRM4 GRPEL1 H2AC17 H2AC8 H4C8 HAX1 HDAC7 HDGFL3 HERC3 HES7 HIVEP2 HK1 HLX HMGB2 HMGN4 HMGXB3 HNRNPK HOXC4 HOXC5 HOXC6 HPN HSD17B14 HSP90AB1 HTRA4 IGF1R IGFBP4 IGFL4 IGFLR1 IGSF9 ING1 ING2 INHBE INSM1 IP6K3 IQSEC1 ISCU ITGA6 ITPKB ITPR3 ITPRIP ITSN1 JUP KANSL1 KANTR KASH5 KAT5 KAZALD1 KCNH8 KCNN2 KDELR1 KDELR2 KDM2A KDSR KIAA1549 KIF7 KIFC1 KIZ KLC2 KLF10 KLHL25 KLHL8 KMT2B KMT2D LCN12 LCN15 LETM2 LGMN LHX6 LIG1 LIG3 LRCH1 LRP1 LRRC41 LRRC8D LSM14A LSM3 LTAP1 LZTS3 MACROD1 MAD2L2 MAFF MAML2 MAPK14 MAPK6 MAPT MBNL2 MCAT MED24 MED27 MEGF6 MFN1 MGAT1 MIPEP MLF2 MLLT10 MORN5 MPC2 MRGBP MROH1 MRPL11 MRPL21 MTCL2 MYCL MYD88 MYH14 MYORG NAMPT NCEH1 NDRG1 NDUFB6 NDUFC2-KCTD14 NDUFS7 NDUFS8 NDUFV1 NECTIN2 NEURL3 NFATC2 NFIX NIPAL2 NME1 NOG NPAS4 NPDC1 NR1D1 NSD3 NSG2 NT5C3B NTNG2 NUAK2 NUCB2 NUDT2 NUDT8 NXPH3 OBSL1 OCLN OLFM2 OSBPL3 OXNAD1 PABPC1 PACS1 PACSIN1 PALM2AKAP2 PARP10 PAXX PCDH1 PCDH12 PCIF1 PDCD2 PDCD4 PDE8A PDE9A PDK2 PELI3 PER1 PEX6 PFAS PFDN4 PGBD2 PHGDH PHLDA2 PHPT1 PIAS3 PITPNM1 PLAAT3 PLEC PLEKHA4 PLEKHF2 PLIN1 PLOD1 POLA1 POLD4 POLR1H POLR2H POLR3E POLR3H POLRMT POP4 PPARGC1B PPM1B PPM1H PPP1R11 PPP1R13B PPP2R1B PPP4R4 PPP5C PRDM12 PRKRIP1 PRMT1 PRMT2IP PSD4 PSMC2 PSMD9 PTMS PTP4A2 PTP4A3 PTPRJ PTS PVALEF PVR PWWP3A R3HDM2 RAB11FIP1 RAB11FIP4 RAB1B RAB20 RAB21 RAB6B RACK1 RAD51D RAD9A RAE1 RALGAPA2 RALGDS RANGRF RAPGEF3 RARA RBCK1 RBFOX3 RBM20 REXO4 RFFL RFT1 RHEBL1 RHOBTB3 RIGI RILP RNASE11 RNF114 RPH3AL RPL13A RPP25L RPS11 RTN4 RUNDC3A RUVBL2 RXRB S100A11 SAE1 SAP30BP SAPCD2 SART1 SCRN2 SCYL1 SDCBP SEC14L2 SELENBP1 SERTAD1 SETX SF3A1 SF3B2 SFXN5 SGK1 SGMS2 SH3RF1 SHARPIN SHISA5 SIM2 SKIC3 SKIDA1 SLC12A5 SLC17A7 SLC22A17 SLC25A39 SLC25A4 SLC25A45 SLC26A2 SLC26A6 SLC29A1 SLC29A2 SLC30A3 SLC37A1 SLC38A10 SLC39A1 SLC43A1 SLC43A2 SLC48A1 SLC4A8 SLCO4A1 SMG9 SMIM29 SMIM40 SMIM5 SMYD5 SNTB2 SNX19 SOCS7 SP4 SPACA6 SPATA20 SPDEF SPECC1L SPMIP6 SPSB1 SPTBN2 SRF SRSF8 SSH2 SSH3 ST3GAL1 ST6GAL1 ST6GALNAC1 STAT6 STBD1 STK35 STKLD1 STOML1 STRBP STYK1 SURF1 SURF6 SV2B SYNE2 TADA2B TAPBP TBC1D1 TBC1D10A TBC1D14 TBXAS1 TCFL5 TECPR2 TEF TEPSIN TESMIN TET1 TGFA THUMPD1 TIGD3 TIMM10 TLE5 TLN2 TLR3 TMED10 TMEM134 TMEM151A TMEM179 TMEM198 TMEM266 TMEM45B TMEM63B TNFRSF18 TOB1 TOGARAM1 TOP6BL TPRG1L TPTEP2-CSNK1E TRAPPC3 TREX1 TRIM27 TRIM41 TRIO TSNAXIP1 TSPAN14 TSPAN4 TTC21A TTC23 TTLL10 TTLL6 TUBA1A TUBA1B TUBB4B TWF2 TYSND1 TZMP1 UACA UBE2J2 UBE2V1 UBOX5 UBR1 UBR2 UCKL1 UGCG UNC93B1 UQCC2 UQCRC1 UROD USP3 USP43 UVRAG UVSSA VAC14 VAPA VAV2 VEGFA VGF VGLL4 VILL WDR81 WDR82 XRCC2 XRCC6 XRRA1 YAP1 YBX3 YIF1A YWHAZ ZBED5 ZBTB10 ZBTB32 ZBTB7B ZCCHC2 ZFP62 ZKSCAN5 ZNF263 ZNF277 ZNF335 ZNF35 ZNF440 ZNF480 ZNF608 ZNF639 ZNF672 ZNF706 ZNF765 ZNF785 ZNF839 ZNHIT1 ZNRF3 ZSWIM5 ZSWIM9

Column: 41588_2025_2336_MOESM7_ESM.xlsx-Fig_4C-Unnamed_0
Genes (98): ABCC1 ABHD2 AGR2 AMACR ARSG ATAD2 ATG101 AZGP1 BMPR1B C1orf116 C1orf21 C9orf152 CCDC141 CD9 CDYL2 CENPN CHRNA2 CLDN8 CMC2 CREB3L4 CSGALNACT1 CYP4F8 DBI DEFB132 DHCR24 DLX1 DSC2 EBP ELK4 ELL2 ELOVL5 EMP1 ENDOD1 ERGIC2 FASN FKBP5 FZD5 FZD8 GLUD1 GREB1 H2AC18 H2AC19 H2BC12 H2BC12L H2BC21 HPGD IL20RA INPP4B KCNMA1 KIF22 KLK2 KLK3 KLK4 KRT18 LAMC1 LIFR MBOAT2 MESP1 MTFP1 MYBPC1 NDRG1 NKX3-1 NNMT ODC1 PDIA5 PEX10 PLPP1 PLPP5 PMEPA1 PRDX4 PTPRM RAB4A REP15 RHOU SDK1 SLC16A6 SLC2A14 SLC2A3 SLC38A4 SLC45A2 SLC45A3 SMS SORD SPCS3 SPDEF SSR3 ST6GALNAC1 STEAP4 TGM2 TMCC3 TMPRSS2 TPD52 TRPM8 TUBA3D UAP1 ZBTB16 ZG16B ZNF350

Column: 41588_2025_2336_MOESM7_ESM.xlsx-Fig_4D-Unnamed_0
Genes (55): ABCC4 ABHD2 ACSL3 AKAP12 ALDH1A3 ANKH APPBP2 ARID5B AZGP1 BMPR1B CAMKK2 CDC14B CDK6 CENPN DBI DHCR24 DNAJB9 ELK4 ELL2 ELOVL5 FKBP5 HERC3 HMGCR HOMER2 HPGD INPP4B IQGAP2 KLK2 KLK3 KRT19 KRT8 LIFR MAF MERTK NDRG1 NKX3-1 PDLIM5 PIAS1 PLPP1 PMEPA1 RAB4A SAT1 SEC24D SELENOP SGK1 SMS SORD SPDEF STK39 TMPRSS2 TNFAIP8 TPD52 TSC22D1 UAP1 ZBTB10

Column: 41588_2025_2336_MOESM8_ESM.xlsx-Fig_5F-Feature
Genes (250): ABCA4 ACTR5 ADSL AFP AGPS ATIC ATP1B3 ATP5MJ ATP5PD ATRX ATXN2L BCL11A BCOR BCS1L BRD9 BTAF1 CAD CARS2 CAVIN1 CBFB CCDC47 CCNF CDAN1 CDC25B CDIN1 CERT1 CFLAR CITED2 CMTR2 COA7 COASY COQ2 COQ3 COQ5 COX11 COX16 COX5B CREBBP CRKL DDI2 DENND4A DHODH DHX29 DLD DLG5 DLST DNLZ DOCK5 DOLK DOT1L DPH1 DPH5 DPH6 DRAP1 EDRF1 EED EID1 EMSY EP300 EPOP ERAL1 ERCC4 ERLN EZH2 FABP7 FANCL FAR1 FARS2 FBXO5 FDX1 FH FIBP GATA2 GATB GCLC GCSH GFM1 GFM2 GPR61 GSS GTPBP10 HARS2 HCCS HDAC2 HJV HNRNPK HSD17B10 HSPA14 HSPA8 IKZF1 IL36B ILK ISCA1 KAT7 KCNIP3 KDM4C KIF18A KLF13 KLHL11 KREMEN2 LARS2 LDB1 LIAS LIG1 LIPT1 LIPT2 LSM12 LZTR1 MALSU1 MAPK15 MAU2 MBD3 MBNL1 MCAT MDH2 MDM4 MED12 MED13 MED13L MED15 MED19 MED23 MED24 MICOS10 MICOS13 MLLT1 MMGT1 MRM3 MRPL13 MRPL19 MRPL21 MRPL33 MRPL37 MRPL39 MRPL41 MRPL43 MRPL47 MRPL48 MRPL52 MRPL55 MRPS11 MRPS16 MRPS17 MRPS18A MRPS23 MRPS24 MRPS25 MRPS28 MRPS33 MRPS6 MTHFD1 MYCN NARS2 NDUFA1 NDUFA9 NDUFAF6 NDUFB2 NDUFS7 NFE2L1 NGRN NIPBL NMNAT1 NMT1 NUP205 OGA PAICS PCNX3 PCYT2 PEDS1 PET117 PHF12 PHIP PIM1 POLG POLG2 PPCDC PPCS PPP1R2 PRKCZ PRORP PTK2 PTPN1 PXN QRSL1 RAB5IF RAD50 RBM25 REEP2 RHPN1 RNASEH1 RPF2 RPS27A RPUSD4 RSAD1 RTN4IP1 SCO1 SDHA SDHB SDHD SEC14L1 SGF29 SKA1 SLBP SLC25A26 SLC25A51 SLIRP SMARCD1 SOD2 SOWAHC SSBP1 SUPT20H SUPT7L SUZ12 TADA1 TADA2B TAF5L TAF6L TBKBP1 TFB2M TGIF2 TLN1 TLR9 TMEM161A TRMT6 TRMT61A TRNAU1AP TRUB2 TTC14 TUBA1C TUBA3D TUBE1 TWNK UBA5 UQCRB UQCRC1 UQCRC2 UROS USP22 USPL1 VCL WDR20 WDR81 WSB1 YJU2 ZBTB2 ZFP36L1 ZMYND8 ZNF217 ZNF592 ZNF644

Column: 41588_2025_2336_MOESM10_ESM.xlsx-ED_Fig_1C-AR_cells
Genes (32): ATF2 CLOCK GTF3C1 HAT1 HDAC1 HDAC10 HDAC11 HDAC2 HDAC3 HDAC4 HDAC5 HDAC6 HDAC7 HDAC8 HDAC9 KAT2A KAT2B KAT5 KAT6A KAT6B KAT7 NCOA2 NCOA3 SIRT1 SIRT2 SIRT3 SIRT4 SIRT5 SIRT6 SIRT7 SRC TAF1

Column: 41588_2025_2336_MOESM10_ESM.xlsx-ED_Fig_1C-AR-_cells
Genes (34): ATF2 CLOCK CREBBP EP300 GTF3C1 HAT1 HDAC1 HDAC10 HDAC11 HDAC2 HDAC3 HDAC4 HDAC5 HDAC6 HDAC7 HDAC8 HDAC9 KAT2A KAT2B KAT5 KAT6A KAT6B KAT7 NCOA2 NCOA3 SIRT1 SIRT2 SIRT3 SIRT4 SIRT5 SIRT6 SIRT7 SRC TAF1

Column: 41588_2025_2336_MOESM11_ESM.xlsx-ED_Fig_2G-gene_name
Genes (180): AATF ABCA2 ABT1 ACTL6A ADAMTS17 AHDC1 ALKBH8 ANKRD46 APIP ARL4A ARRDC3 ATF7IP ATP6V0E2 B3GALT6 BARHL1 BAX BLM BLOC1S4 BMP7 BTN3A1 BTNL9 C1QTNF12 CCT6B CDK2AP2 CDKAL1 CDKN1C CEMIP CENPU CGREF1 CHD5 CHID1 CHKA CLCF1 CLPX CNOT4 CNTFR CPLANE2 CREG1 CRK CTNS CYP26B1 DCAF1 DCTN3 DEPDC1B DEPTOR DIP2B E2F6 EFCAB5 EFHC1 ELMO2 ENGASE ENTPD2 EPC2 EPHB6 EXOSC2 FAM53B FBXW5 FEN1 FOSL2 FOXD2 FOXO3 FTL FYN FZD8 GJD3 GNB4 GPATCH11 GPR161 GYS1 H2BC11 HES3 HLX HMGXB3 HOXC4 HTRA4 IGF1R IRF2BP1 KANSL1 KCNN2 KCNQ3 KLF10 KMT2D LCN12 LRRC8D MBNL2 MED22 MFN1 MGAT1 MPC2 MYORG NCR3LG1 NDUFB6 NDUFS8 NEURL3 NIPAL2 NOTCH1 NPDC1 NUCB2 NUDT2 NUDT8 NXPH3 OSBPL3 PACSIN1 PAXX PCDH1 PCIF1 PEX26 PIAS3 PITPNA PLEC PLEKHG2 POLD4 POLR2H POP4 PPARGC1B PPP2R1B PRKRIP1 PRMT2IP PTP4A2 R3HDM2 RAB11FIP4 RAE1 RALGDS RBFOX3 RBM4 RHEBL1 RIGI RILP RORA RTN4 RUVBL2 SAPCD2 SCRN2 SEC16A SF3B2 SGK1 SH3RF1 SIK2 SIM2 SLC25A4 SLC29A2 SLC43A2 SLCO4A1 SMIM29 SMIM5 SNX19 SPATA20 SPMIP6 SPSB1 SSH2 SURF1 SURF6 TBXAS1 TEF TEPSIN TLN2 TMEM134 TOGARAM1 TOP2A TRAPPC3 TRIO TSPAN4 TUBB4B TZMP1 UBR2 UGCG UNC93B1 UROD UVSSA VAV2 VILL XRCC2 YAP1 YWHAZ ZKSCAN5 ZNF263 ZNF335 ZNF639 ZNF839 ZNRF3

Column: 41588_2025_2336_MOESM11_ESM.xlsx-ED_Fig_2G-gene_name_1
Genes (141): AAR2 ACKR5 ACTG1 ACTR5 AFG2B ANTXR1 AQP11 ARFGEF2 ARHGAP22 BCL6 BRD9 C1QTNF8 CATSPERH CBX3 CCND1 CD164 CD47 CDC50A CDCA5 CEBPB CEBPD CEP70 CHGB COPRS CTNNAL1 DHCR7 DNAJC1 DPF2 DSCAM DTWD2 DVL1 EML2 EMSY ERRFI1 FAAP100 FAAP20 FAIM FAM43A FAM89B FAU FRMD8 FRS3 GAA GATM GIGYF1 GIPR GPR137 HDDC3 HES6 IGFBP3 IRF2BP2 IRS2 KAT5 KAT7 KCTD21 KIF20A KIZ KLF4 KMT5B KSR1 LEMD2 LSG1 LSM7 LTO1 MAFB MAN2C1 MAP3K11 MARK2 MFAP3L MIPOL1 MRPL32 MRPL37 MRPL49 MXD1 MYCBP2 NAA40 NCOR2 NEDD9 NEURL4 NFIL3 NPPC NTMT1 OARD1 OLFM1 PAK1 PARS2 PCNX3 PEX10 PIK3CB PIP5KL1 PLCB1 PNKP POLA2 PRICKLE4 PRKACB PRKCE PRPF19 PTEN PTK2B PTK6 QPCTL RASSF1 RTN3 RUNX1 SCLY SCNN1G SENP3 SERTAD1 SMCO4 SNF8 SNX10 SPINDOC ST3GAL1 STAG1 STT3B SYVN1 TBC1D16 TEP1 TFEB TLCD1 TLE3 TM7SF2 TMEM102 TMEM242 TMTC2 TRAF4 TRMT6 TSC22D1 UBE2Q1 UIMC1 UQCC2 VPS51 WASF1 YTHDC2 YTHDF1 ZBTB10 ZBTB39 ZFP36L1 ZFPL1 ZNF217 ZNHIT2

Column: 41588_2025_2336_MOESM13_ESM.xlsx-ED_Fig_4D-Gene_names
Genes (395): AASDHPPT ABCC2 ABCE1 ABHD10 ACAD9 ACAT1 ACLY ACSS1 ACSS2 ACTR6 ADAR ADK AGGF1 AHNAK2 ALDOA ALKBH5 ANKAR APP AREG ARFGAP2 ARL6IP4 ATAD3A ATP2A2 ATP5F1A ATP5F1B ATP5F1E ATP5PD ATP5PF ATP5PO ATRX ATXN1L ATXN7L1 BBS4 BCAT2 BCL9L BCOR BLVRA BRD1 BRD8 BRPF1 BRPF3 C12orf43 C1orf116 CADPS2 CALR CANX CAPZA2 CARS2 CASZ1 CCAR2 CCDC9 CCNT1 CCT6A CDC37 CEBPZ CENPV CFAP161 CFL1 CHD4 CHORDC1 CIC CKB CLIC1 CLTA COX17 CPNE1 CPSF6 CREBBP CSRP1 CTNND1 CTTN CUL1 DAZAP1 DBI DCPS DDAH2 DDX42 DDX46 DHX9 DLD DNAJC8 DPF2 DSTN DYNC1H1 ECH1 ECHS1 EEF1G EEF2 EGLN1 EHD4 EIF4A1 EMG1 ENO1 EP300 ESF1 EVI5L F2 FASN FAU FERMT3 FH FHAD1 FLNB GAPDH GART GATD3 GDA GLRX GLUD1 GLYR1 GNPNAT1 GOT2 GPI GRPR GTF2H1 GTF2I H1-0 H2AZ1 H2AZ2 H2BC14 H2BC18 H2BC3 H2BC5 H4C1 H4C7 HADH HADHA HADHB HINT1 HMGB1 HMGB3 HMGCL HMGCS1 HMGN1 HMGN2 HMGN3 HMGN4 HNMT HNRNPA1 HNRNPA2B1 HNRNPC HNRNPK HNRNPM HNRNPR HNRNPU HOOK1 HPF1 HSP90AA1 HSP90AB1 HSPA5 HSPA8 HSPA9 HSPD1 HSPE1 HTR1F HUWE1 ICE1 IDH1 IDH2 IGBP1 ILF3 ING3 ING4 IRF2BP2 JADE2 JADE3 KAT6A KAT6B KMT2C KMT2D KRT18 KRT8 LARS1 LBR LDHA LIG3 LIN54 MAML1 MAML3 MAP1S MATR3 MBD1 MBIP MDH1 MDH2 MEAF6 MECP2 MED1 MED12 MED13L MED28 MED6 MIDEAS MRPL47 MRPS12 MRPS18B MRTFB MSL2 MTDH MTHFD2L MYC MYO6 NAA30 NAA50 NACA NAE1 NARS2 NAT10 NCOA2 NCOR1 NCOR2 NDRG1 NEDD4 NIPBL NOLC1 NONO NOP14 NOTCH1 NPM1 NSD3 NSUN2 NT5DC1 NUCKS1 NUCLEOLIN NUDT21 PABPC3 PARP1 PAXBP1 PAXIP1 PCF11 PCNP PDHA1 PDHX PDIA3 PDS5A PDS5B PFN1 PGK1 PHF2 PHF20 PHF5A PLIN3 PNKP POLR3A PPA2 PPIA PPIF PPIL2 PRDM10 PRDX1 PRDX3 PRDX5 PRDX6 PRKDC PRPF40A PRPF40B PRR12 PRRC2C PSMA3 PSMA6 PSMB3 PSMC6 PSMD1 PSME2 PTGES3 PTMA PTMS PUF60 PWP1 RAD51C RAN RBBP4 RBBP5 RBBP7 RBIS RBM12B RBM14 RBM19 RBM22 RBMX RCC2 REPIN1 RESF1 RFC4 RNPS1 RPL10A RPL11 RPL18A RPL24 RPL4 RPL5 RPLP2 RPS11 RPS17 RPS25 RPS27A RPS4X RPS6 RSF1 RTRAF SEC16A SEC24C SEPTIN10 SFPQ SIN3A SKP1 SLC25A5 SLC25A6 SLC4A2 SLC9A2 SLTM SMARCA5 SMARCC1 SMARCC2 SMARCE1 SMC3 SMC4 SMNDC1 SNRPD2 SNX30 SON SPECC1 SRFBP1 SRP9 SRSF4 SRSF5 STIP1 STOML2 SUB1 SUCLG1 SUGP2 SYNCRIP SYNRG TAF15 TALDO1 TBC1D24 TCEA1 TCEA3 TCOF1 TCP1 THBS1 THRAP3 TKT TMSB10 TMSB4X TOP1 TP53 TP53TG5 TPD52L2 TPI1 TRIR TRRAP TSBP1 TSSC4 TTK TTN TUBA8 TUBB TUBB4B TXN TYW1 U2AF2 U2SURP UBA2 UBA52 UBE2M UBE2N UBE2V2 UBN2 UBR3 UCHL5 UGDH UNC119B UQCRQ USP5 VCP VDAC1 VDAC2 VDAC3 VEGFA VPS53 WBP11 WDFY3 WDR75 XRCC6 XRN2 ZBTB2 ZC3H11A ZCCHC7 ZMAT2 ZNF282 ZNF384 ZNF630 ZNF638 ZNF787

Column: 41588_2025_2336_MOESM16_ESM.xlsx-ED_Fig_8I-Unnamed_0
Genes (198): AK2 ANP32E ASF1A ASF1B ATAD2 AURKA AURKB BARD1 BIRC5 BRCA1 BRCA2 BRMS1L BUB1B CBX5 CCNB2 CCNE1 CCP110 CDC20 CDC25A CDC25B CDCA3 CDCA8 CDK1 CDK4 CDKN1A CDKN1B CDKN2A CDKN2C CDKN3 CENPE CENPM CHEK1 CHEK2 CIT CKS1B CKS2 CNOT9 CSE1L CTCF CTPS1 DCK DCLRE1B DCTPP1 DDX39A DEK DEPDC1 DIAPH3 DLGAP5 DNMT1 DONSON DSCC1 DUT E2F8 EED EIF2S1 ESPL1 EXOSC8 EZH2 FASTKD4 GINS1 GINS3 GINS4 GSPT1 HELLS HMGA1 HMGB2 HMGB3 HMMR HNRNPD HUS1 ILF3 ING3 IPO7 JPT1 KIF18B KIF22 KIF2C KIF4A KPNA2 LBR LIG1 LMNB1 LUC7L3 LYAR MAD2L1 MCM2 MCM3 MCM4 MCM5 MCM6 MCM7 MELK MKI67 MLH1 MMS22L MRE11 MSH2 MTHFD2 MXD3 MYBL2 MYC NAA38 NAP1L1 NASP NBN NCAPD2 NME1 NOLC1 NOP56 NUDT21 NUP107 NUP153 NUP205 ORC2 ORC6 PA2G4 PAICS PAN2 PCNA PDS5B PHF5A PLK1 PLK4 PMS2 PNN POLA2 POLD1 POLD2 POLD3 POLE POLE4 POP7 PPM1D PPP1R8 PRDX4 PRIM2 PRKDC PRPS1 PSIP1 PSMC3IP PTTG1 RACGAP1 RAD1 RAD21 RAD50 RAD51AP1 RAD51C RAN RANBP1 RBBP7 RFC1 RFC2 RFC3 RNASEH2A RPA1 RPA2 RPA3 RRM2 SHMT1 SLBP SMC1A SMC3 SMC4 SMC6 SNRPB SPAG5 SPC24 SPC25 SRSF1 SRSF2 SSRP1 STAG1 STMN1 SUV39H1 SYNCRIP TACC3 TCF19 TFRC TIMELESS TIPIN TK1 TMPO TOP2A TP53 TRA2B TRIP13 TUBB TUBG1 UBE2S UBE2T UBR7 UNG USP1 WDR90 WEE1 XPO1 XRCC6 ZW10

Column: 41588_2025_2336_MOESM16_ESM.xlsx-ED_Fig_8I-Unnamed_15
Genes (193): ABL1 AMD1 ARID4A ATF5 ATRX AURKA AURKB BARD1 BCL3 BIRC5 BRCA2 BUB1 BUB3 CASP8AP2 CBX1 CCNA2 CCNB2 CCND1 CCNF CCNT1 CDC20 CDC25A CDC25B CDC27 CDC45 CDC6 CDC7 CDK1 CDK4 CDKN1B CDKN2C CDKN3 CENPA CENPE CENPF CHAF1A CHEK1 CHMP1A CKS1B CKS2 CTCF CUL1 CUL3 CUL4A CUL5 DBF4 DDX39A DKC1 DMD DR1 DTYMK E2F1 E2F2 E2F3 E2F4 EFNA5 EGF ESPL1 EWSR1 EXO1 EZH2 FANCC FBXO5 FOXN3 G3BP1 GINS2 GSPT1 HIF1A HIRA HMGA1 HMGB3 HMGN2 HMMR HNRNPD HNRNPU HSPA8 HUS1 ILF3 INCENP JPT1 KATNA1 KIF11 KIF15 KIF20B KIF22 KIF23 KIF2C KIF4A KIF5B KMT5A KNL1 KPNA2 KPNB1 LBR LIG3 LMNB1 MAD2L1 MAP3K20 MAPK14 MARCKS MCM2 MCM3 MCM5 MCM6 MEIS1 MEIS2 MKI67 MNAT1 MT2A MTF2 MYBL2 MYC NASP NDC80 NEK2 NOLC1 NOTCH2 NSD2 NUCLEOLIN NUMA1 NUP50 NUP98 NUSAP1 ODC1 ODF2 ORC5 ORC6 PAFAH1B1 PBK PDS5B PLK1 PLK4 PML POLA2 POLE POLQ PRC1 PRIM2 PRMT5 PRP4K PTTG1 PURA RACGAP1 RAD21 RAD23B RAD54L RASAL2 RBL1 RBM14 RPA2 RPS6KA5 SAP30 SFPQ SLC12A2 SLC38A1 SLC7A1 SLC7A5 SMAD3 SMARCC1 SMC1A SMC2 SMC4 SNRPD1 SQLE SRSF1 SRSF10 SRSF2 SS18 STAG1 STIL STMN1 SUV39H1 SYNCRIP TACC3 TENT4A TFDP1 TLE3 TMPO TNPO2 TOP1 TOP2A TPX2 TRA2B TRAIP TROAP TTK UBE2C UBE2S UCK2 UPF1 WRN XPO1 YTHDC1

Column: 41588_2025_2336_MOESM16_ESM.xlsx-ED_Fig_8I-Unnamed_30
Genes (199): ABCF2 ACACA ACLY ACSL3 ACTR2 ACTR3 ADD3 ADIPOR2 AK4 ALDOA ARPC5L ASNS ATP2A2 ATP5MC1 ATP6V1D AURKA BCAT1 BHLHE40 BTG2 BUB1 CACYBP CALR CANX CCNF CCNG1 CCT6A CD9 CDC25A CDKN1A CFP COPS5 CORO1A CTH CTSC CXCR4 CYB5B CYP51A1 DAPP1 DDIT3 DDIT4 DDX39A DHCR24 DHCR7 DHFR EBP EDEM1 EEF1E1 EGLN3 EIF2S2 ELOVL5 ELOVL6 ENO1 EPRS1 ERO1A ETF1 FADS1 FADS2 FDXR FGL2 FKBP2 G6PD GAPDH GBE1 GCLC GGA2 GLA GLRX GMPS GOT1 GPI GSK3B GSR GTF2H1 HK2 HMBS HMGCR HMGCS1 HPRT1 HSP90B1 HSPA4 HSPA5 HSPA9 HSPD1 HSPE1 IDH1 IDI1 IFI30 IFRD1 IGFBP5 IMMT INSIG1 ITGB2 LDHA LDLR LGMN LTA4H M6PR MAP2K3 MCM2 MCM4 ME1 MLLT11 MTHFD2 MTHFD2L NAMPT NFIL3 NFKBIB NFYC NHERF1 NIBAN1 NMT1 NUFIP1 NUP205 NUPR1 P4HA1 PDAP1 PDK1 PFKL PGK1 PGM1 PHGDH PIK3R3 PITPNB PLK1 PLOD2 PNO1 PNP POLR3G PPA1 PPIA PPP1R15A PRDX1 PSAT1 PSMA3 PSMA4 PSMB5 PSMC2 PSMC4 PSMC6 PSMD12 PSMD13 PSMD14 PSME3 PSMG1 PSPH QDPR RAB1A RDH11 RIT1 RPA1 RPN1 RRM2 RRP9 SC5D SCD SDF2L1 SEC11A SERP1 SERPINH1 SHMT2 SKAP2 SLC1A4 SLC1A5 SLC2A1 SLC2A3 SLC37A4 SLC6A6 SLC7A11 SLC7A5 SORD SQLE SQSTM1 SRD5A1 SSR1 STARD4 STC1 STIP1 SYTL2 TBK1 TCEA1 TES TFRC TM7SF2 TMEM97 TOMM40 TPI1 TRIB3 TUBA4A TUBG1 TXNRD1 UBE2D3 UCHL5 UFM1 UNG USO1 VLDLR WARS1 XBP1 YKT6
